Paper: PMC10809936
Source: Rummagene, which extracts columns of genes from supplementary tables. Genes are given as human symbols even where the study used another organism, and not in the table's order.

Column: v1.xml--Gene
Genes (14): AMOTL2, ANKRD1, BIRC5, CCN1, CCN2, CDH1, CDH2, DOCK4, HPRT1, RND3, RPS18, SNAI2, TWIST1, ZEB1
